Paper: PMC3258303
Gene lists read by software from the paper's tables and supplementary files (Rummagene). Names were converted to human gene symbols, whatever the organism studied; row order is not kept.

Column: nihms324793.nxml--Gene
Caption: in Caucasians detected at least 13 different GV susceptibility loci (Jin et al., 2010a,b; **Table 1**)  Loci with confirmed involvement in GV susceptibility on the basis of genomewide studies1REREPTPN22CTLA42FOXP1LPPTSLPMHC class I (HLA-A)MHC class II3MHC class IIICCR6IL2RATYRGZMBNLRP1UBASH3AXBP1C1QTNF6FOXP3
Genes (14): TSLP LPP XBP1 CCR6 FOXP3 PTPN22 GZMB FOXP1 UBASH3A IL2RA NLRP1 C1QTNF6 TYR RERE
